Source: Rummagene, which extracts columns of genes from supplementary tables. Genes are given as human symbols even where the study used another organism, and not in the table's order.

Genes (6): ENPP4, EPHA7, NPTX2, PDGFD, PPIA, PRKCZ
Column: 282815.f1.xls-Supp_Table_2-Gene
Caption: Additional Table 1: Patients' clinical characteristics and classification according to Gravendeel and Verhaak classification. Additional Table 2: Primers used for RT-PCR. Additional Table 3: a) Main Genomic alterations significantly associated with the response to bevacizumab/irinotecan b) Complete list of genomic differences with a P-value < 0.05 in responders and non-responders. Additional Table 4: Complete list of genes differentially expressed with a P-value < 0.05 between responders and non-responders. Additional Table 5: Gene expression fold change in the initial and independent series of the 6 genes studied using RT-PCR. Additional Table 6: List of gene sets with a hypergeometric P-value < 0.05 in non-responders. Additional Table 7: List of gene sets with a hypergeometric P-value < 0.05 in responders  Click here for additional data file

Genes (426): AAR2, ABHD16B, ACO1, ACOT8, ACSS1, ACSS2, ACTR5, ADA, ADAM33, ADISSP, ADNP, ADRA1D, AHCY, ANGPT4, ANKEF1, ANKRD60, AP5S1, APCDD1L, APMAP, ARFGEF2, ARHGAP40, ASIP, ASXL1, ATP13A1, ATP9A, ATRN, AURKA, B4GALT5, BANF2, BCAS1, BCAS4, BCL2L1, BFSP1, BLCAP, BMP2, BMP7, BPI, BPIFA1, BPIFA2, BPIFA3, BPIFB1, BPIFB2, BPIFB3, BPIFB4, BPIFB6, BTBD3, C20orf141, C20orf173, CASS4, CBFA2T2, CBLN4, CCM2L, CCN5, CD40, CD93, CDC25B, CDH22, CDH26, CDH4, CDK5RAP1, CDS2, CEBPB, CENPB, CEP250, CFAP61, CHD6, CHGB, CHMP4B, CIMIP1, CNBD2, COMMD7, COX4I2, CPNE1, CPXM1, CRLS1, CRNKL1, CSE1L, CSNK2A1, CST1, CST11, CST2, CST4, CST5, CST7, CST8, CST9, CST9L, CSTF1, CSTL1, CTCFL, CTNNBL1, CTSZ, CYP24A1, DBNDD2, DDRGK1, DDX27, DEFB115, DEFB116, DEFB118, DEFB119, DEFB121, DEFB123, DEFB124, DEFB125, DEFB126, DEFB127, DEFB128, DHX35, DLGAP4, DNAAF9, DNAJC5, DNMT3B, DNTTIP1, DOK5, DPM1, DSTN, DTD1, DUSP15, DYNLRB1, DZANK1, E2F1, EBF4, EDEM2, EDN3, EIF2S2, EIF6, ELMO2, EMILIN3, ENTPD6, EPB41L1, ERGIC3, ESF1, EYA2, FAM110A, FAM209B, FASTKD5, FERMT1, FITM2, FKBP1A, FLRT3, FNDC11, FOXA2, FOXS1, GATA5, GDAP1L1, GDF5, GFRA4, GGTLC1, GHRH, GMEB2, GMIP, GNAS, GSS, GTSF1L, GZF1, HCK, HELZ2, HM13, HNF4A, HSPA12B, ID1, IDH3B, IFT52, INSM1, ISM1, ITCH, ITPA, JAG1, JPH2, KCNB1, KCNG1, KCNS1, KIAA1755, KIF16B, KIF3B, L3MBTL1, LAMP5, LBP, LPIN3, LRRN4, MACROD2, MAFB, MANBAL, MAP1LC3A, MAPRE1, MATN4, MAVS, MC3R, MCM8, MGME1, MIMS2, MKKS, MMP24, MMP9, MOCS3, MROH8, MRPS26, MYBL2, MYH7B, MYL9, MYLK2, MZF1, NAPB, NCOA3, NCOA5, NCOA6, NDRG3, NDUFAF5, NDUFB6, NELFCD, NFATC2, NFS1, NKX2-2, NNAT, NOL4L, NOP56, NPEPL1, NSFL1C, NXT1, OCSTAMP, OPRL1, OSER1, OTOR, OVOL2, OXT, PABPC1L, PAK5, PANK2, PARD6B, PAX1, PCED1A, PCIF1, PCK1, PCNA, PCSK2, PDRG1, PEDS1, PEDS1-UBE2V1, PFDN4, PGBD5, PHACTR3, PHF20, PIGT, PIGU, PKIG, PLAGL2, PLCB1, PLCB4, PLCG1, PLTP, PMEPA1, PPP1R16B, PRELID3B, PREX1, PRND, PRNP, PROCR, PROKR2, PRPF6, PSMF1, PTGIS, PTPRA, PTPRT, PXMP4, PYGB, R3HDML, RAB22A, RAB5IF, RAE1, RALGAPA2, RALGAPB, RALY, RASSF2, RBBP9, RBCK1, RBL1, RBM12, RBM38, RBM39, RBPJL, REM1, RIGI, RIMS4, RIN2, RNF114, RNF24, ROR1, RPE65, RPN2, RPRD1B, RRBP1, RSPO4, RTEL1, RTF2, RYR2, SACK1C, SACK1D, SALL4, SAMHD1, SCAND1, SCP2D1, SCRT2, SDC4, SDCBP2, SEC23B, SEL1L2, SEMG1, SGK2, SHLD1, SIGLEC1, SIRPA, SIRPB1, SIRPB2, SIRPD, SIRPG, SLA2, SLC12A5, SLC13A3, SLC23A2, SLC24A3, SLC27A5, SLC2A10, SLC32A1, SLC35H1, SLC4A11, SLC52A3, SLC9A8, SLPI, SLX4IP, SMOX, SNAI1, SNAP25, SNPH, SNRPB, SNRPB2, SNTA1, SNX21, SNX5, SPATA2, SPATA25, SPEF1, SPINT4, SPO11, SPTLC3, SRC, SRMS, SRSF6, SRXN1, SSTR4, STAU1, STK35, STK4, STMN3, STX16, SULF2, SUN5, SYNDIG1, TAF1L, TASP1, TBC1D20, TCF15, TFAP2C, TGIF2, TGM2, TGM3, TGM6, THBD, TLDC2, TM9SF4, TMC2, TMEM230, TMEM74B, TOMM34, TOP1, TOPORS, TOX2, TP53INP2, TP53RK, TP53TG5, TPD52L2, TPX2, TRIB3, TRMT6, TRPC4AP, TSHZ2, TTLL9, TTPAL, TUBB1, UBOX5, UQCC1, VAPB, VPS16, VSX1, WFDC10B, WFDC11, WFDC12, WFDC13, WFDC2, WFDC3, WFDC5, WFDC6, WFDC8, WFDC9, WLS, XKR7, YWHAB, ZBP1, ZBTB45, ZBTB46, ZFP64, ZHX3, ZMYND8, ZNF132, ZNF133, ZNF217, ZNF324B, ZNF334, ZNF335, ZNF337, ZNF341, ZNF343, ZNF446, ZNF512B, ZNF831, ZNFX1, ZSWIM3
Column: 282815.f1.xls-Supp_Table_3b-gene_symbol

Genes (1201): A1BG, AASDH, ABCB11, ABCB5, ABCB9, ABCC11, ABHD6, ABI1, ABI2, ABR, ABTB1, ACAN, ACBD3, ACOT4, ACOT8, ACP4, ACRV1, ACSL3, ACTB, ACTR5, ACVR1B, ADAM23, ADAMTS12, ADAMTS17, ADAP1, ADCY1, ADD1, ADGRG6, ADH1B, ADH4, ADRA1A, ADSL, AFAP1L1, AFF4, AGAP4, AGMAT, AGTPBP1, AHCTF1, AHCY, AJUBA, AKAP13, AKAP8L, AKR1C2, ALDH7A1, ALDOB, ALG5, ALPL, AMACR, AMBP, AMER3, AMZ2, ANK1, ANK3, ANKH, ANKRD11, ANKRD18A, ANKRD37, ANKRD40, ANKRD42, ANKRD55, ANKS1B, ANKS6, ANO5, ANXA3, AP1AR, AP4E1, AP5S1, APBA1, APBB2, APLP1, APOL2, AQP7, ARB2A, ARHGAP23, ARHGAP25, ARHGAP42, ARHGAP8, ARHGEF10, ARHGEF11, ARHGEF28, ARL8A, ARNT, ARSD, ARSK, ASAP1, ASB13, ASB16, ASB7, ASPHD1, ASXL1, ATAD3A, ATAD3C, ATF7IP, ATG16L1, ATIC, ATP2C1, ATP2C2, ATP5MC2, ATP6V0C, ATRIP, ATRNL1, ATXN7, B3GALNT1, B3GNT4, B4GALNT2, BAAT, BACE1, BARD1, BCKDHA, BCL11A, BCL11B, BCL2, BHLHE40, BICDL1, BLOC1S3, BMP1, BOD1L1, BOP1, BSPRY, BTBD8, BTNL3, C19orf25, C1QTNF12, C20orf202, C2CD2L, C2CD4C, C6orf58, CAAP1, CABP4, CACNA1C, CACNA1G, CACNB1, CACNG5, CACNG6, CAD, CALB2, CALCRL, CALD1, CALHM5, CALML6, CAMK1G, CAMLG, CAPN1, CARNMT1, CASKIN1, CASP8AP2, CASR, CATSPERE, CBARP, CBFA2T3, CCAR1, CCBE1, CCDC102A, CCDC12, CCDC181, CCDC34, CCDC59, CCDC61, CCR8, CD200, CD44, CD47, CD5, CDADC1, CDH15, CDH3, CDH8, CDK5RAP1, CDK5RAP2, CDK6, CDKN2A, CDKN2D, CDRT15L2, CDX1, CDYL2, CEACAM1, CELA3A, CENPP, CENPV, CEP112, CEP152, CEP89, CEP95, CER1, CERT1, CFAP410, CFAP46, CFAP73, CFB, CFDP1, CGAS, CGGBP1, CHAD, CHD2, CHMP1B, CHRNA3, CHST4, CIART, CIB2, CILK1, CKM, CLDN10, CLEC16A, CMIP, CMTM1, CMTR2, CNGB3, CNOT6L, CNPY1, CNRIP1, CNTN4, CNTNAP2, COA4, COBLL1, COL11A2, COL4A4, COMMD1, COMMD10, COX11, COX6A2, CPA2, CPEB2, CPLX2, CPLX3, CPN1, CPO, CREBRF, CREBZF, CRHBP, CRLS1, CRP, CRTAC1, CRYAA, CRYBG2, CRYZ, CSAD, CSF2, CSTF1, CTNNBL1, CTTN, CTU2, CXCL17, CYBA, CYLD, CYP17A1, CYP2A6, CYP2C9, CYP2D6, CYP2W1, D2HGDH, DCAF16, DCAF8, DCDC2, DDN, DDX19B, DDX27, DDX39A, DDX47, DDX59, DEDD2, DEFB123, DEFB127, DENND1C, DEPTOR, DESI2, DGAT2, DHRS7C, DIDO1, DIPK2A, DIS3L2, DISP3, DKK2, DKK3, DLC1, DLG1, DNAH2, DNAJC17, DNAJC30, DNAJC6, DNM1L, DNTT, DOCK1, DOCK2, DOCK4, DOK5, DOLPP1, DPP7, DRD2, DRD3, DSTN, DTNBP1, DTWD2, DYNC1I1, DYNC1LI1, DYNC2H1, DYNC2I1, ECI2, EDARADD, EDN1, EDRF1, EEF1A2, EEF1D, EFCAB5, EFCAB6, EGFR, EHMT2, EIF2AK1, EIF2AK4, EIF2S2, EIF3B, EIF5, EIF5B, EIF6, ELAPOR1, ELF5, ELOA, ELOF1, ELOVL5, EMSY, ENAM, ENO1, ENPP2, ENPP4, EPHA7, EPHX4, EPPK1, ERI1, ERVV-1, ESCO1, ESF1, ESYT2, ESYT3, EVI5L, EWSR1, EXD3, EXOC4, EXOC8, EZH1, FAAP20, FAH, FAM124A, FAM135B, FAM149A, FAM163A, FAM174B, FAM178B, FAM209B, FAM241B, FAM53B, FAN1, FANCC, FANK1, FAR2, FARP2, FASTKD2, FAU, FAXC, FBL, FBN2, FBXL12, FBXL16, FBXL17, FBXO24, FBXO27, FBXO3, FBXO41, FBXO45, FCHO1, FCRL3, FCRL5, FER, FFAR1, FGF14, FGFR2, FILIP1, FLRT1, FLT3, FMN2, FMNL2, FNBP4, FOXC1, FOXK2, FOXN4, FOXO1, FOXO3, FOXR1, FPR2, FRMD4B, FRYL, FUT6, FXYD7, G6PC1, GABRB2, GAD2, GADD45GIP1, GALE, GALNT14, GALNT2, GALNT6, GANC, GARIN1B, GARIN5B, GARNL3, GAS2L1, GATA4, GCC1, GDF11, GDPD5, GFRA2, GFRA4, GGT6, GH1, GHRL, GIP, GJB4, GJC1, GK2, GLT1D1, GLYAT, GNAO1, GNAS, GNG13, GNL1, GOLM2, GPATCH3, GPR157, GPR6, GPR68, GRAMD1B, GRB10, GREB1L, GRIN2D, GRIN3A, GRK1, GRK5, GRM5, GSDMD, GSTA3, GTPBP1, GTPBP10, GUCA1C, GZF1, H1-7, H2AC25, H3-3B, H4C7, HACD2, HAPLN2, HAS3, HAT1, HAUS5, HCN2, HDAC10, HDGFL3, HEATR1, HEATR6, HECA, HELQ, HERC4, HEXIM2, HFM1, HIBCH, HIF1AN, HM13, HMCN1, HMG20B, HNRNPD, HNRNPH1, HNRNPM, HPN, HPX, HS1BP3, HSDL2, HSPA1A, HTR3B, HUS1, IBA57, ICA1, IFIH1, IFNA1, IFNA10, IFNA4, IFT38, IFT43, IFT52, IGFBP5, IGSF21, IL25, IL26, IL34, IMP4, INO80D, INPP4A, INSL3, INSL4, INTS10, IPO7, ITCH, ITFG1, ITGA11, ITGA2B, ITGB6, ITK, JAG2, JAKMIP3, JMJD6, JPH3, KANK1, KCNA1, KCNA4, KCNA5, KCNA7, KCNB2, KCND3, KCNG2, KCNH6, KCNJ1, KCNJ12, KCNK3, KCNS2, KCNT1, KCNT2, KDM4D, KHK, KIAA0930, KIAA1217, KIR3DL1, KLHDC7B, KLHL1, KLHL12, KLHL35, KLK2, KLK7, KLRK1, KMT2A, KMT5A, KRAS, KREMEN2, KRR1, KRT222, KRT79, KRT82, LACC1, LAMB2, LARP4B, LATS1, LATS2, LCE1E, LCE3D, LDB3, LEKR1, LGALS13, LGALS4, LGALSL, LGR4, LGTN, LHX6, LHX8, LIFR, LILRA5, LINS1, LOC100129098, LOC730098, LRCH3, LRIG2, LRRC20, LRRC40, LRRC52, LRRTM1, LSAMP, LSM2, LSMEM2, LYAR, LYRM2, LYRM4, MAP1B, MAP2K2, MAP3K9, MAPK1IP1L, MAPRE3, MARVELD2, MBD5, MCCC2, MCF2L, MCM3AP, MCM9, MCOLN2, MDGA1, ME2, MED20, MED28, MEI1, MEP1A, MEP1B, METAP2, METRN, METTL8, MFAP1, MGA, MIER3, MINDY3, MISO1, MITF, MKKS, MKS1, MLLT6, MMAA, MMD, MMP16, MMP24, MMP27, MOSMO, MPC2, MPHOSPH8, MPP3, MPRIP, MPZL1, MRAP, MROH2B, MRPL43, MRPL51, MRPS15, MRPS27, MRPS7, MRS2, MSI2, MTCL3, MTSS1, MUCL1, MUSTN1, MYCN, MYO5B, MYO7A, MYOZ3, MYRF, NAAA, NABP2, NAIF1, NALCN, NANOS2, NAPEPLD, NAPG, NAT16, NAV1, NAV2, NBAS, NBEAL1, NBR1, NCBP3, NCS1, NDFIP1, NDFIP2, NDST4, NDUFB6, NEDD4, NEDD9, NEGR1, NEK1, NELFA, NELFCD, NEUROG1, NFATC1, NFKBIL1, NFRKB, NIFK, NIPAL2, NIPBL, NKX3-1, NKX6-3, NMNAT2, NOS1, NPEPL1, NPHP1, NPHP3, NPM2, NPRL3, NPSA, NPTX2, NPVF, NQO2, NR3C1, NR4A1, NRG3, NSD3, NT5DC3, NT5DC4, NTN5, NTNG1, NTNG2, NTS, NUDCD3, NUDT17, NUP50, NXF1, NXPE3, NXT1, OAZ3, OBP2A, OBSL1, ODAD2, ODF1, OGFOD2, OLAH, OPALIN, OPLAH, OPRM1, OR10C1, OR1C1, OR2A4, OR2B3, OR2H1, OR2L2, OR4D2, OR51B4, OR7A5, ORC2, OSBP, OSER1, OTUD7A, OXER1, OXNAD1, P2RX6, PABPC1L, PACS2, PACSIN3, PADI3, PAH, PAICS, PAK1, PALM2AKAP2, PANX2, PAPPA2, PARD3B, PARP8, PBLD, PCBP2, PCBP3, PCIF1, PCLO, PCM1, PCSK1, PDE12, PDE6G, PDGFC, PDGFD, PDLIM4, PDLIM5, PDZD2, PDZK1IP1, PEX6, PFDN5, PGBD5, PHF20, PHF7, PHLDB3, PHOSPHO2, PICK1, PINX1, PITHD1, PITPNC1, PITPNM2, PKD1, PKD1L2, PKDREJ, PLAC8L1, PLCB3, PLCG1, PLCL1, PLIN5, PLPBP, PNKD, POFUT3, POLH, POLR1H, PON1, PPFIA2, PPIG, PPIH, PPIP5K1, PPM1L, PPP1R12B, PPP1R3C, PPP1R9A, PPP2R2C, PPP3CB, PRAMEF10, PRDM11, PRDM15, PRIM2, PRKAA1, PRKAR2B, PRKCZ, PROX2, PRR22, PRR23E, PRRC2B, PRSS3, PRSS36, PRSS37, PSCA, PSG9, PSMA8, PSMF1, PSORS1C2, PTCD2, PTGDR, PTPN2, PTPN5, PTPRJ, PURA, PVR, PWP1, QPCTL, RAB11A, RAB11FIP4, RAB12, RAB18, RAB2A, RAB40B, RAB5C, RAE1, RALA, RALGPS1, RALGPS2, RALY, RAPGEF5, RARA, RASGRF1, RASL10B, RB1CC1, RBFOX1, RBM33, RBM39, RBMS3, RCAN2, RDH13, REC114, REDIC1, REPS1, RETREG1, RFXANK, RGS22, RHAG, RHEB, RHOBTB2, RHOBTB3, RHOV, RIC1, RIF1, RIMOC1, RIMS1, RNF150, RNF151, RNF169, RNF32, RNF39, RNF41, RNF8, RNPC3, ROMO1, RORA, RP1, RPP25, RPRD1B, RPS21, RPUSD2, RRP8, RSBN1, RSPH3, RTEL1, RTN2, RUBCN, RUFY2, RUFY3, RUNX3, S100A7A, SACK1E, SAMD3, SAP30L, SAPCD1, SAYSD1, SBF1, SCAF1, SCAMP5, SCFD1, SCN3B, SCNN1G, SCOC, SEC24A, SEC31A, SEC61A2, SELENOO, SEMA4D, SEMA6B, SEMG2, SENP8, SERPINA1, SERPINB11, SERPINB6, SERPINC1, SERTM1, SETD9, SF1, SF3A1, SF3A2, SF3B2, SFI1, SFSWAP, SFT2D1, SFXN2, SFXN3, SH3GL2, SH3GL3, SH3GLB2, SHARPIN, SHMT2, SHTN1, SIAH2, SIAH3, SIGLECL1, SIK1, SIMC1, SIPA1L3, SIRPB1, SLC12A3, SLC12A4, SLC14A2, SLC16A14, SLC17A5, SLC19A1, SLC1A7, SLC22A1, SLC22A11, SLC22A16, SLC22A24, SLC22A25, SLC24A2, SLC25A10, SLC25A16, SLC25A24, SLC25A27, SLC25A36, SLC25A37, SLC28A2, SLC28A3, SLC35F3, SLC38A1, SLC38A10, SLC39A4, SLC4A10, SLC51A, SLC5A2, SLC5A4, SLC66A1, SLC6A17, SLC6A2, SLC7A14, SLC7A4, SLC7A6OS, SLC7A9, SLC9A1, SLITRK1, SLU7, SMAD5, SMCO1, SMG7, SMPDL3B, SMTNL1, SMYD2, SNAPC1, SNRNP48, SNRPA1, SNRPD3, SNW1, SNX14, SNX30, SNX5, SOCS2, SORCS1, SOS2, SPATA22, SPATA24, SPATA6L, SPATS1, SPEG, SPMIP3, SPPL2B, SPRR1B, SPTB, SPTBN1, SPTBN4, SPTLC2, SRC, SRD5A1, SRD5A3, SREK1, SREK1IP1, SRP68, SRP72, SRSF3, SSB, SSH2, SST, SSTR3, ST7L, STK35, STK36, STK4, STMN1, STRN, STX12, STXBP5L, SUPT20H, SV2C, SYMPK, SYNGR1, SYNGR4, SYNJ1, SYNJ2, SYS1, SYT13, SYT15, SYT2, SYT7, SYT9, TACC1, TACO1, TADA2B, TAF10, TAF13, TAF4, TAMM41, TANC1, TAP2, TASP1, TAT, TBC1D28, TBC1D2B, TBC1D30, TBC1D9, TBX18, TBX21, TBX3, TCEA1, TCL1A, TDRKH, TEAD2, TECTA, TEPSIN, TERF2, TEX55, TFAP2B, TGIF2, TGM4, TGS1, THADA, THAP5, THG1L, THPO, TIMM10, TINCR, TLCD2, TLK1, TMC7, TMEM121B, TMEM132A, TMEM132D, TMEM176A, TMEM214, TMEM221, TMEM250, TMEM253, TMEM272, TMEM63C, TMEM64, TMEM67, TMEM70, TMEM91, TMPRSS6, TNPO1, TNRC18, TNRC6A, TNXB, TOB2, TOMM40L, TOP1, TP53I11, TP53RK, TPM3, TPM4, TPO, TRA2A, TRAM2, TRAPPC10, TRAPPC13, TRIML1, TRIO, TRMT10A, TRMT6, TRPC1, TRPM3, TRUB1, TSLIG3A, TSPYL1, TSSK3, TTC1, TTC27, TTC9, TTI1, TTI2, TTLL12, TTLL5, TUBA1A, TUBA1B, TUBA1C, TUBA3D, TUBD1, TUBE1, TULP3, TULP4, UBE3D, UBIAD1, UBL7, UBN2, UBQLN1, UBR5, ULK4, UNC5A, UNC5C, UNC79, UPK1B, UPK2, UQCC3, UROS, USF3, USP22, USP37, USP6, UVSSA, VAPB, VIT, VN1R4, VPS13B, VPS28, VPS37C, WASHC1, WDR1, WDR19, WDR46, WDR90, WEE1, WFDC10A, WFDC11, WFDC9, WIPF2, WNK2, WNT11, WNT4, WRAP53, WSB1, WTIP, XDH, XYLT2, YBX2, ZBTB20, ZBTB24, ZBTB4, ZBTB7C, ZC3H13, ZC3H7B, ZCCHC10, ZDHHC22, ZFHX4, ZFP36L2, ZFPM1, ZFYVE16, ZNF12, ZNF160, ZNF169, ZNF174, ZNF219, ZNF263, ZNF331, ZNF334, ZNF395, ZNF436, ZNF536, ZNF567, ZNF599, ZNF621, ZNF654, ZNF664, ZNF697, ZNF775, ZNF831, ZNF839, ZNF843, ZNF865, ZNF99, ZPBP, ZSCAN12
Column: 282815.f1.xls-Supp_Table_4-gene_symbol

Genes (1188): A1BG, AASDH, ABCB11, ABCB5, ABCB9, ABCC11, ABHD6, ABI1, ABI2, ABR, ABTB1, ACAN, ACBD3, ACOT4, ACOT8, ACP4, ACRV1, ACSL3, ACTB, ACTR5, ACVR1B, ADAM23, ADAMTS12, ADAMTS17, ADAP1, ADCY1, ADD1, ADGRG6, ADH1B, ADH4, ADRA1A, ADSL, AFAP1L1, AFF4, AGAP4, AGMAT, AGTPBP1, AHCTF1, AHCY, AJUBA, AKAP13, AKAP8L, AKR1C2, ALDH7A1, ALDOB, ALG5, ALPL, AMACR, AMBP, AMER3, AMZ2, ANK1, ANK3, ANKH, ANKRD11, ANKRD18A, ANKRD37, ANKRD40, ANKRD42, ANKRD55, ANKS1B, ANKS6, ANO5, ANXA3, AP1AR, AP4E1, AP5S1, APBA1, APBB2, APLP1, APOL2, AQP7, ARB2A, ARHGAP23, ARHGAP25, ARHGAP42, ARHGEF10, ARHGEF11, ARHGEF28, ARL8A, ARNT, ARSD, ARSK, ASAP1, ASB13, ASB16, ASB7, ASPHD1, ASXL1, ATAD3C, ATF7IP, ATG16L1, ATIC, ATP2C1, ATP2C2, ATP5MC2, ATP6V0C, ATRIP, ATRNL1, ATXN7, B3GALNT1, B3GNT4, B4GALNT2, BAAT, BACE1, BARD1, BCKDHA, BCL11A, BCL11B, BCL2, BHLHE40, BICDL1, BLOC1S3, BMP1, BOD1L1, BOP1, BSPRY, BTBD8, BTNL3, C19orf25, C1QTNF12, C20orf202, C2CD2L, C2CD4C, C6orf58, CAAP1, CABP4, CACNA1C, CACNA1G, CACNB1, CACNG5, CACNG6, CAD, CALB2, CALCRL, CALD1, CALHM5, CALML6, CAMK1G, CAMLG, CAPN1, CARNMT1, CASKIN1, CASP8AP2, CASR, CATSPERE, CBARP, CBFA2T3, CCAR1, CCBE1, CCDC102A, CCDC12, CCDC181, CCDC34, CCDC59, CCDC61, CCR8, CD200, CD44, CD47, CD5, CDADC1, CDH15, CDH3, CDH8, CDK5RAP1, CDK5RAP2, CDK6, CDKN2A, CDKN2D, CDRT15L2, CDX1, CDYL2, CEACAM1, CELA3A, CENPV, CEP112, CEP152, CEP89, CEP95, CER1, CERT1, CFAP410, CFAP46, CFAP73, CFB, CFDP1, CGAS, CGGBP1, CHAD, CHD2, CHMP1B, CHRNA3, CHST4, CIART, CIB2, CILK1, CKM, CLDN10, CLEC16A, CMIP, CMTM1, CMTR2, CNGB3, CNOT6L, CNPY1, CNRIP1, CNTN4, CNTNAP2, COA4, COBLL1, COL11A2, COL4A4, COMMD1, COMMD10, COX11, COX6A2, CPA2, CPEB2, CPLX2, CPN1, CPO, CREBRF, CREBZF, CRHBP, CRLS1, CRP, CRTAC1, CRYAA, CRYBG2, CRYZ, CSAD, CSF2, CSTF1, CTNNBL1, CTTN, CTU2, CXCL17, CYBA, CYLD, CYP17A1, CYP2A6, CYP2C9, CYP2D6, CYP2W1, D2HGDH, DCAF16, DCAF8, DCDC2, DDN, DDX19B, DDX27, DDX39A, DDX47, DDX59, DEDD2, DEFB123, DEFB127, DENND1C, DEPTOR, DESI2, DGAT2, DHRS7C, DIDO1, DIPK2A, DIS3L2, DISP3, DKK2, DKK3, DLC1, DLG1, DNAH2, DNAJC17, DNAJC30, DNAJC6, DNM1L, DNTT, DOCK1, DOCK2, DOCK4, DOK5, DOLPP1, DPP7, DRD2, DRD3, DSTN, DTNBP1, DTWD2, DYNC1I1, DYNC1LI1, DYNC2H1, DYNC2I1, ECI2, EDARADD, EDN1, EDRF1, EEF1A2, EEF1D, EFCAB5, EFCAB6, EGFR, EHMT2, EIF2AK1, EIF2AK4, EIF2S2, EIF3B, EIF5, EIF5B, EIF6, ELAPOR1, ELF5, ELOA, ELOF1, ELOVL5, EMSY, ENAM, ENO1, ENPP2, ENPP4, EPHA7, EPHX4, EPPK1, ERI1, ERVV-1, ESCO1, ESF1, ESYT2, ESYT3, EVI5L, EWSR1, EXD3, EXOC4, EXOC8, EZH1, FAAP20, FAH, FAM124A, FAM135B, FAM149A, FAM163A, FAM174B, FAM178B, FAM209B, FAM241B, FAM53B, FAN1, FANCC, FANK1, FAR2, FARP2, FASTKD2, FAU, FAXC, FBL, FBN2, FBXL12, FBXL16, FBXL17, FBXO24, FBXO27, FBXO3, FBXO41, FBXO45, FCHO1, FCRL3, FCRL5, FER, FFAR1, FGF14, FGFR2, FILIP1, FLRT1, FLT3, FMN2, FMNL2, FNBP4, FOXC1, FOXK2, FOXN4, FOXO1, FOXO3, FOXR1, FPR2, FRMD4B, FRYL, FUT6, FXYD7, G6PC1, GABRB2, GAD2, GADD45GIP1, GALE, GALNT14, GALNT2, GALNT6, GANC, GARIN1B, GARIN5B, GARNL3, GAS2L1, GATA4, GCC1, GDF11, GDPD5, GFRA2, GFRA4, GGT6, GH1, GHRL, GIP, GJB4, GJC1, GK2, GLT1D1, GLYAT, GNAO1, GNAS, GNG13, GNL1, GOLM2, GPATCH3, GPR157, GPR6, GPR68, GRAMD1B, GRB10, GREB1L, GRIN2D, GRIN3A, GRK1, GRK5, GRM5, GSDMD, GSTA3, GTPBP1, GTPBP10, GUCA1C, GZF1, H1-7, H2AC25, H3-3B, H4C7, HACD2, HAPLN2, HAS3, HAT1, HAUS5, HCN2, HDAC10, HDGFL3, HEATR1, HEATR6, HECA, HELQ, HERC4, HEXIM2, HFM1, HIBCH, HIF1AN, HM13, HMCN1, HMG20B, HNRNPD, HNRNPH1, HNRNPM, HPN, HPX, HS1BP3, HSDL2, HTR3B, HUS1, IBA57, ICA1, IFIH1, IFNA10, IFNA4, IFT38, IFT43, IFT52, IGFBP5, IGSF21, IL25, IL26, IL34, IMP4, INO80D, INPP4A, INSL3, INSL4, INTS10, IPO7, ITCH, ITFG1, ITGA11, ITGA2B, ITGB6, ITK, JAG2, JAKMIP3, JMJD6, JPH3, KANK1, KCNA1, KCNA4, KCNA5, KCNA7, KCNB2, KCND3, KCNG2, KCNH6, KCNJ1, KCNJ12, KCNK3, KCNS2, KCNT1, KCNT2, KDM4D, KHK, KIAA0930, KIAA1217, KLHDC7B, KLHL1, KLHL12, KLHL35, KLK2, KLK7, KLRK1, KMT2A, KMT5A, KRAS, KREMEN2, KRR1, KRT222, KRT79, KRT82, LACC1, LAMB2, LARP4B, LATS1, LATS2, LCE1E, LCE3D, LDB3, LEKR1, LGALS13, LGALS4, LGALSL, LGR4, LGTN, LHX6, LHX8, LIFR, LILRA5, LINS1, LOC100129098, LOC730098, LRCH3, LRIG2, LRRC20, LRRC40, LRRC52, LRRTM1, LSAMP, LSM2, LSMEM2, LYAR, LYRM2, LYRM4, MAP1B, MAP2K2, MAP3K9, MAPK1IP1L, MAPRE3, MARVELD2, MBD5, MCCC2, MCF2L, MCM3AP, MCM9, MCOLN2, MDGA1, ME2, MED20, MED28, MEI1, MEP1A, MEP1B, METAP2, METRN, METTL8, MFAP1, MGA, MIER3, MINDY3, MISO1, MITF, MKKS, MKS1, MLLT6, MMAA, MMD, MMP16, MMP24, MMP27, MPC2, MPHOSPH8, MPP3, MPRIP, MPZL1, MRAP, MROH2B, MRPL43, MRPL51, MRPS15, MRPS27, MRPS7, MRS2, MSI2, MTCL3, MTSS1, MUCL1, MYCN, MYO5B, MYO7A, MYOZ3, MYRF, NAAA, NABP2, NAIF1, NALCN, NANOS2, NAPEPLD, NAPG, NAT16, NAV1, NAV2, NBAS, NBEAL1, NBR1, NCBP3, NCS1, NDFIP1, NDFIP2, NDST4, NDUFB6, NEDD4, NEDD9, NEGR1, NEK1, NELFA, NELFCD, NEUROG1, NFATC1, NFKBIL1, NFRKB, NIFK, NIPAL2, NIPBL, NKX3-1, NKX6-3, NMNAT2, NOS1, NPEPL1, NPHP1, NPHP3, NPM2, NPRL3, NPSA, NPTX2, NPVF, NQO2, NR3C1, NR4A1, NRG3, NSD3, NT5DC3, NT5DC4, NTN5, NTNG1, NTNG2, NTS, NUDCD3, NUDT17, NUP50, NXF1, NXPE3, NXT1, OAZ3, OBP2A, OBSL1, ODAD2, ODF1, OGFOD2, OLAH, OPALIN, OPLAH, OPRM1, OR10C1, OR1C1, OR2A4, OR2B3, OR2H1, OR2L2, OR4D2, OR51B4, OR7A5, ORC2, OSBP, OSER1, OTUD7A, OXER1, OXNAD1, P2RX6, PABPC1L, PACS2, PACSIN3, PADI3, PAH, PAICS, PAK1, PANX2, PAPPA2, PARD3B, PARP8, PBLD, PCBP2, PCBP3, PCIF1, PCLO, PCM1, PCSK1, PDE12, PDE6G, PDGFC, PDGFD, PDLIM4, PDLIM5, PDZD2, PDZK1IP1, PEX6, PFDN5, PGBD5, PHF20, PHF7, PHLDB3, PHOSPHO2, PICK1, PINX1, PITHD1, PITPNC1, PITPNM2, PKD1, PKD1L2, PKDREJ, PLAC8L1, PLCB3, PLCG1, PLCL1, PLIN5, PLPBP, PNKD, POFUT3, POLH, POLR1H, PON1, PPFIA2, PPIG, PPIH, PPIP5K1, PPM1L, PPP1R12B, PPP1R3C, PPP1R9A, PPP2R2C, PPP3CB, PRAMEF10, PRDM11, PRDM15, PRIM2, PRKAA1, PRKAR2B, PRKCZ, PROX2, PRR22, PRR23E, PRRC2B, PRSS3, PRSS36, PRSS37, PSCA, PSG9, PSMA8, PSMF1, PSORS1C2, PTCD2, PTGDR, PTPN2, PTPN5, PTPRJ, PURA, PVR, PWP1, QPCTL, RAB11A, RAB11FIP4, RAB12, RAB18, RAB2A, RAB40B, RAB5C, RAE1, RALA, RALGPS1, RALGPS2, RALY, RAPGEF5, RARA, RASGRF1, RASL10B, RB1CC1, RBFOX1, RBM33, RBM39, RBMS3, RCAN2, RDH13, REC114, REDIC1, REPS1, RETREG1, RFXANK, RGS22, RHAG, RHEB, RHOBTB2, RHOBTB3, RHOV, RIC1, RIF1, RIMOC1, RIMS1, RNF150, RNF151, RNF169, RNF32, RNF39, RNF41, RNF8, RNPC3, ROMO1, RORA, RP1, RPP25, RPRD1B, RPS21, RPUSD2, RRP8, RSBN1, RSPH3, RTEL1, RTN2, RUBCN, RUFY2, RUFY3, RUNX3, S100A7A, SACK1E, SAMD3, SAP30L, SAYSD1, SBF1, SCAF1, SCAMP5, SCFD1, SCN3B, SCNN1G, SCOC, SEC24A, SEC31A, SEC61A2, SELENOO, SEMA4D, SEMA6B, SEMG2, SENP8, SERPINA1, SERPINB11, SERPINB6, SERPINC1, SERTM1, SETD9, SF1, SF3A1, SF3A2, SF3B2, SFI1, SFSWAP, SFT2D1, SFXN2, SFXN3, SH3GL2, SH3GL3, SH3GLB2, SHARPIN, SHMT2, SHTN1, SIAH2, SIAH3, SIGLECL1, SIK1, SIMC1, SIPA1L3, SIRPB1, SLC12A3, SLC12A4, SLC14A2, SLC16A14, SLC17A5, SLC19A1, SLC1A7, SLC22A1, SLC22A11, SLC22A16, SLC22A24, SLC22A25, SLC24A2, SLC25A10, SLC25A16, SLC25A24, SLC25A27, SLC25A36, SLC25A37, SLC28A2, SLC28A3, SLC35F3, SLC38A1, SLC38A10, SLC39A4, SLC4A10, SLC51A, SLC5A2, SLC5A4, SLC66A1, SLC6A17, SLC6A2, SLC7A14, SLC7A4, SLC7A6OS, SLC7A9, SLC9A1, SLITRK1, SLU7, SMAD5, SMCO1, SMG7, SMPDL3B, SMTNL1, SMYD2, SNAPC1, SNRNP48, SNRPA1, SNRPD3, SNW1, SNX14, SNX30, SNX5, SOCS2, SORCS1, SOS2, SPATA22, SPATA24, SPATA6L, SPEG, SPMIP3, SPPL2B, SPRR1B, SPTB, SPTBN1, SPTBN4, SPTLC2, SRC, SRD5A1, SRD5A3, SREK1, SREK1IP1, SRP68, SRP72, SRSF3, SSB, SSH2, SST, SSTR3, ST7L, STK35, STK36, STK4, STMN1, STRN, STX12, STXBP5L, SUPT20H, SV2C, SYMPK, SYNGR1, SYNGR4, SYNJ1, SYNJ2, SYS1, SYT13, SYT15, SYT2, SYT7, SYT9, TACC1, TACO1, TADA2B, TAF10, TAF13, TAF4, TAMM41, TANC1, TAP2, TASP1, TAT, TBC1D28, TBC1D2B, TBC1D30, TBC1D9, TBX18, TBX21, TBX3, TCEA1, TCL1A, TDRKH, TEAD2, TECTA, TEPSIN, TERF2, TEX55, TFAP2B, TGIF2, TGM4, TGS1, THADA, THAP5, THG1L, THPO, TIMM10, TINCR, TLCD2, TLK1, TMC7, TMEM121B, TMEM132A, TMEM132D, TMEM176A, TMEM214, TMEM221, TMEM250, TMEM253, TMEM272, TMEM63C, TMEM64, TMEM67, TMEM70, TMEM91, TMPRSS6, TNPO1, TNRC18, TNRC6A, TNXB, TOB2, TOMM40L, TOP1, TP53I11, TP53RK, TPM3, TPM4, TPO, TRA2A, TRAM2, TRAPPC10, TRAPPC13, TRIML1, TRIO, TRMT10A, TRMT6, TRPC1, TRPM3, TRUB1, TSLIG3A, TSPYL1, TSSK3, TTC1, TTC27, TTC9, TTI1, TTI2, TTLL12, TTLL5, TUBA1A, TUBA1B, TUBA1C, TUBA3D, TUBD1, TUBE1, TULP3, TULP4, UBE3D, UBIAD1, UBL7, UBN2, UBQLN1, UBR5, ULK4, UNC5A, UNC5C, UNC79, UPK1B, UPK2, UQCC3, UROS, USF3, USP22, USP37, USP6, UVSSA, VAPB, VIT, VN1R4, VPS13B, VPS28, VPS37C, WDR1, WDR19, WDR46, WDR90, WEE1, WFDC10A, WFDC11, WFDC9, WIPF2, WNK2, WNT11, WNT4, WRAP53, WSB1, WTIP, XDH, XYLT2, YBX2, ZBTB20, ZBTB24, ZBTB4, ZBTB7C, ZC3H13, ZC3H7B, ZCCHC10, ZDHHC22, ZFHX4, ZFP36L2, ZFPM1, ZFYVE16, ZNF12, ZNF160, ZNF169, ZNF174, ZNF219, ZNF263, ZNF331, ZNF334, ZNF395, ZNF436, ZNF536, ZNF567, ZNF599, ZNF621, ZNF654, ZNF664, ZNF697, ZNF775, ZNF831, ZNF839, ZNF843, ZNF865, ZNF99, ZPBP, ZSCAN12
Column: 282815.f1.xls-Supp_Table_4-gene_symbols

Genes (6): ENPP4, EPHA7, NPTX2, PDGFD, PRKCZ, SOCS2
Column: 282815.f1.xls-Supp_Table_5-Unnamed_0

Paper: PMC3996912
